Paper: PMC4366044 (part 2 of 2)
Gene lists read by software from the paper's tables and supplementary files (Rummagene). Names were converted to human gene symbols, whatever the organism studied; row order is not kept.

Column: pone.0119765.s002.xls-Sheet1-Gene_Symbol_GSE7023
Genes (1165): A1CF, A2M, ABAT, ABCA1, ABCC6, ABHD11, ABHD17C, ABI3BP, ACAA1, ACADM, ACADSB, ACAT1, ACO1, ACOT4, ACOT7, ACOX2, ACP3, ACSF2, ACSL1, ACSL4, ACSM3, ACTA2, ADAMTS1, ADAMTS3, ADAMTSL2, ADCY2, ADCY7, ADD3, ADGRF1, ADGRF5, ADGRG1, ADGRG6, ADGRL4, ADGRV1, ADH1B, ADH1C, ADH6, ADI1, ADM, AFAP1L2, AFM, AGBL3, AGMAT, AGTR1, AGXT, AGXT2, AHNAK2, AHR, AIF1L, AK3, AK4, AKAP7, AKIRIN1, AKR1C1, AKR1C2, AKR7A3, ALAD, ALB, ALDH1A2, ALDH1L1, ALDH4A1, ALDH6A1, ALDH7A1, ALDOA, ALDOB, ALOX5, ALPL, AMACR, ANGPT1, ANGPTL1, ANGPTL3, ANK2, ANKRD29, ANPEP, ANXA1, ANXA9, AOC3, AOX1, APBB1IP, APBB2, APCDD1, APOC1, APOD, APOH, APOLD1, APOM, AQP1, AQP2, AQP3, AQP6, AR, ARG2, ARHGAP28, ARHGEF10, ARID5B, ARL4C, ARNT2, ARPC1B, ASAP2, ASNS, ASPA, ASPHD1, ASPN, ASS1, ATF3, ATP1A1, ATP1B3, ATP6V0A4, ATP6V0D2, ATP6V1A, ATP6V1B1, ATP6V1C2, ATP6V1G3, ATP8A1, AUTS2, AZGP1, B4GALT5, BAX, BAZ1A, BBOX1, BCAM, BCHE, BCL2A1, BDH2, BDKRB2, BEX4, BEX5, BGN, BHLHE41, BHMT, BHMT2, BIRC3, BIVM, BKGD, BLNK, BMP2K, BMPR1B, BSPRY, BTG2, BTN3A2, BTNL9, C11orf96, C16orf89, C19orf33, C1QB, C1QC, C1RL, C1orf226, C1orf53, C3, C7, CA12, CA2, CA4, CACHD1, CALB1, CALHM6, CALM1, CAMK2N1, CASR, CASZ1, CAT, CAV2, CCDC88A, CCL18, CCL28, CCL8, CCM2L, CCN1, CCN2, CCND2, CCNG2, CD164, CD200, CD52, CD84, CD86, CD93, CDC42EP3, CDC50B, CDCA7, CDCA7L, CDH1, CDH11, CDH16, CDH5, CDH6, CDHR1, CDHR5, CDKN1C, CEACAM1, CEBPD, CELF2, CENPU, CFAP263, CGN, CGNL1, CHGB, CHIT1, CHST9, CIMAP1B, CISH, CKMT2, CLCN5, CLCNKB, CLDN1, CLDN10, CLDN11, CLDN16, CLDN19, CLDN3, CLDN8, CLEC18A, CLEC3B, CLEC5A, CLEC7A, CLIC5, CLMN, CLU, CMTM4, CNTN1, CNTN6, COA1, COBLL1, COL12A1, COL14A1, COL15A1, COL3A1, COL4A1, COL4A3, COL4A4, COL4A6, COL6A3, COLEC11, CORO1C, COX7A1, COXFA4L3, CPA3, CPEB4, CRACR2A, CREB5, CREM, CRHBP, CRYAA, CRYAB, CRYL1, CSDC2, CSGALNACT1, CSRNP1, CSRP1, CSRP2, CSTA, CTH, CTNNAL1, CTSC, CTSS, CTSZ, CTXN3, CUBN, CX3CR1, CXCL1, CXCL12, CXCL14, CXCL16, CXCL5, CXCL6, CXCL8, CXCR4, CYB5A, CYBB, CYBC1, CYBRD1, CYFIP2, CYP17A1, CYP1B1, CYP24A1, CYP27B1, CYP3A5, CYP4A11, CYP4A22, CYP4F2, CYP4F3, CYP4X1, CYP8B1, CYS1, CYYR1, DAB2, DACH1, DAGLB, DAO, DCBLD2, DCLK1, DCN, DCXR, DDAH1, DDB2, DDC, DDX3Y, DDX60L, DEPDC7, DEPTOR, DIO1, DLC1, DLL1, DMGDH, DMRT2, DNASE1, DNASE1L3, DNER, DNM1, DOCK11, DPEP1, DPP6, DPYS, DTNA, DUSP1, DUSP5, DUSP6, DUSP9, DYNC2LI1, DZIP1, EAF2, EBF1, ECHDC3, ECHS1, ECI2, ECM2, ECRG4, EDNRA, EEF1A2, EFEMP1, EFHD1, EFS, EGF, EGFR, EGR1, EGR2, EGR3, EHD3, EHF, EIF1AY, EIF5A, ELF5, EMCN, EMP3, ENG, ENO2, ENPEP, ENPP2, ENPP6, ENTREP2, EPAS1, EPB41L4B, EPB41L5, EPCAM, EPHX2, ERBB4, ERG, ERICH4, ERMP1, ERP27, ERRFI1, ESAM, ESRRB, ESRRG, ETNK2, EVI2A, EVI2B, EYA4, F12, F13A1, F2R, F3, FABP1, FABP5, FAM107A, FAM151A, FAM169A, FAM184A, FAM241A, FAM3B, FAM43A, FAM81B, FBLN1, FBLN5, FBP1, FBXL20, FBXO21, FCAMR, FCER1G, FCGR2B, FCN3, FDX1, FDXR, FERMT2, FGD5, FGF1, FGF9, FGFR3, FGL2, FHL1, FIGN, FLRT2, FLT1, FLT4, FMNL2, FMO1, FMO3, FMO5, FOLH1, FOLR1, FOS, FOSB, FOXC2, FOXI1, FOXO1, FOXP2, FREM1, FRMD3, FRY, FRZB, FTCD, FUT6, FUT8, FXYD4, FYB2, FZD1, FZD7, G0S2, G6PC1, G6PD, GABRA2, GABRB3, GAD1, GADD45A, GADD45B, GALNT1, GALNT18, GALNT3, GAS1, GAS2, GAS2L3, GATA2, GATA3, GATM, GBP2, GCH1, GEM, GGACT, GGH, GGT5, GGT6, GHR, GIMAP6, GIMAP7, GIMAP8, GIPC2, GJA5, GK, GLRB, GLYAT, GLYATL1, GM2A, GNA14, GP2, GPC3, GPC5, GPD1, GPM6A, GPNMB, GPR155, GPR183, GPR27, GPR37, GPRC5B, GPX3, GPX8, GRAMD1C, GRB14, GSTA1, GSTM3, GULP1, GXYLT2, HACD3, HADH, HAO2, HAUS6, HAVCR1, HBEGF, HDHD3, HEPACAM2, HEPH, HGF, HIBCH, HIPK3, HK2, HMGB3, HMGCR, HMGCS2, HNMT, HOXA3, HOXB6, HOXD10, HOXD3, HOXD4, HOXD8, HPD, HPGD, HPN, HRG, HRH1, HS3ST1, HS3ST3B1, HS6ST1, HS6ST2, HSD11B2, HSPA12A, HSPA2, HSPA6, HSPB8, HTATIP2, HTR2B, IDH2, IDI1, IDNK, IER2, IER3, IFI27, IFITM1, IGDCC4, IGFBP2, IGFBP5, IGFBP6, IGFN1, IGSF11, IGSF6, IKBIP, IL10RA, IL12RB2, IL13RA2, IL1R2, IL32, IL33R, INTS2, IQGAP2, IRF6, IRX1, IRX2, ITGA1, ITGA2, ITGA8, ITGA9, ITGAM, ITGB2, ITGB6, ITGB8, ITIH5, ITM2A, ITPR1, IVNS1ABP, IYD, JAZF1, JUNB, KCNE1, KCNJ1, KCNJ10, KCNQ1, KCNS3, KCNT2, KCTD15, KDELR3, KDM5D, KDR, KHK, KIT, KL, KLF8, KLF9, KLHL13, KLHL14, KLHL3, KLHL5, KLK1, KMO, KNG1, L1CAM, LAMA3, LAPTM5, LBH, LCN2, LDB2, LDLR, LEAP2, LHFPL6, LILRB1, LIMCH1, LIMS3, LIPA, LIPC, LIPG, LMO2, LNX1, LONRF2, LPAR5, LPL, LRRC19, LRRC2, LRRC32, LRRK2, LRRN4, LTBP1, LUM, LY86, LYVE1, LYZ, MAF, MAFF, MAL, MAN1A1, MAN1C1, MAOA, MARCKS, MASP1, MATN2, MCL1, MCOLN3, MCUB, MDM2, MECOM, MEIS1, MEIS2, MET, MFHAS1, MGAM, MGP, MIOX, MME, MMP9, MMRN2, MOXD1, MPP7, MPPED2, MRGPRF, MRO, MRPS6, MSR1, MSRA, MST1, MT1E, MT1F, MT1G, MT1H, MT1HL1, MT1M, MT1X, MT2A, MTARC2, MTCL3, MTTP, MTURN, MTUS1, MUC1, MUC15, MUC20, MYBL1, MYH11, MYL9, MYLK, MYO1F, MYO3B, NAP1L2, NAP1L5, NAT8, NAV2, NBL1, NBPF10, NCEH1, NCF2, NCOA7, NDNF, NDRG2, NEBL, NEDD4L, NEDD9, NEFL, NEGR1, NELL1, NES, NEXMIF, NFASC, NIBAN1, NICOL1, NID1, NLGN1, NME1, NNMT, NOL3, NOSTRIN, NOTCH3, NOX4, NPAS2, NPC1, NPHS1, NPHS2, NPNT, NPR3, NPY1R, NQO2, NR2F1, NR3C2, NR4A1, NR4A2, NR4A3, NRG1, NRK, NRTN, NTN4, NTNG1, NTRK2, NUDT4, NUPR1, NUSAP1, OAS1, OAT, OGFRL1, OLFM4, OLFML3, OLIG1, OLR1, OXR1, PAH, PAK6, PALM3, PANK1, PAPPA2, PAQR5, PARM1, PBLD, PC, PCDH17, PCDH18, PCDH9, PCDHB16, PCK1, PCK2, PCLAF, PCOLCE2, PCYOX1, PDE10A, PDE1A, PDE2A, PDE8B, PDGFRA, PDK1, PDK4, PDLIM2, PDZD2, PECAM1, PEG3, PELO, PEPD, PF4V1, PFKFB2, PGAP4, PGBD5, PGGHG, PGM5, PHLDA1, PHYHIPL, PIGR, PIPOX, PKIB, PLA2G4A, PLA2G7, PLAT, PLAU, PLCG2, PLCH1, PLCL1, PLCXD3, PLEKHH2, PLG, PLK2, PLN, PLOD2, PLPP1, PLPP3, PLPP4, PLPP5, PLPPR1, PLS3, PLVAP, PLXNC1, PM20D1, PNMA2, PNP, PODXL, POGLUT2, POSTN, PPARA, PPID, PPP1R14A, PPP1R16B, PPP1R1A, PRAME, PRAP1, PRDM16, PRKAR2B, PRKCE, PRLR, PRODH2, PROM2, PRR11, PRR15, PRSS23, PRSS8, PRUNE2, PSAT1, PSMB10, PSMB8, PSMB9, PTGDS, PTGER1, PTGER3, PTGER4, PTGFRN, PTGS2, PTH1R, PTN, PTPRB, PTPRC, PTPRO, PVALB, PXDN, PYCARD, PYGL, QDPR, QPCT, QPRT, RAB11FIP3, RAB25, RAB31, RACGAP1, RAD52, RALGAPA2, RALYL, RAMP3, RAP1GAP, RAP2B, RAPGEF3, RAPGEF4, RASD1, RASGRF2, RASIP1, RASL11B, RBP1, RBP5, RCAN1, RCAN2, RCN1, RDH10, RDH13, RECQL, REEP6, RELN, REN, RERE, RERGL, RFLNB, RGCC, RGN, RGS1, RGS3, RGS5, RHBDF2, RHCG, RHEX, RHOB, RHOBTB3, RHOJ, RIDA, RIMS2, RIOX2, RIPOR3, RNASE1, RNASET2, RNF150, RNF152, RNF183, RNF186, RNF212B, RNF213, ROBO4, RPGRIP1L, RPL22L1, S100A2, S100A8, S1PR1, S1PR3, SACS, SALL1, SAMD5, SAMHD1, SAMSN1, SAT2, SATB2, SCARB1, SCD, SCD5, SCEL, SCG5, SCN2A, SCN7A, SCNN1A, SCNN1B, SCNN1G, SDS, SEL1L3, SELE, SELENBP1, SELENOM, SELENOP, SEMA3G, SEMA6A, SEMA6D, SERPINA5, SERPINE2, SERPINI1, SETBP1, SEZ6L2, SFN, SFRP1, SFXN2, SGIP1, SGPP1, SGPP2, SH3BP4, SH3BP5, SH3GL2, SH3YL1, SHANK3, SHISA3, SIK1, SIM1, SIM2, SLAMF8, SLC10A2, SLC12A1, SLC12A3, SLC13A2, SLC13A3, SLC14A1, SLC15A4, SLC16A10, SLC16A3, SLC16A5, SLC16A6, SLC16A9, SLC22A11, SLC22A12, SLC22A23, SLC22A6, SLC22A7, SLC22A8, SLC23A1, SLC23A3, SLC25A33, SLC25A37, SLC26A4, SLC26A7, SLC26A9, SLC27A2, SLC2A13, SLC2A2, SLC34A1, SLC34A2, SLC38A1, SLC39A5, SLC39A8, SLC41A2, SLC47A2, SLC4A1, SLC4A4, SLC4A9, SLC5A10, SLC5A12, SLC5A3, SLC60A1, SLC6A13, SLC6A19, SLC7A13, SLC7A7, SLC7A8, SLC7A9, SLC8A1, SLCO2A1, SLFN13, SLIT3, SMARCA2, SMIM24, SMOC2, SMTN, SNAI2, SNAP25, SNRPN, SNX10, SOAT1, SOBP, SOCS1, SOCS2, SORD, SOST, SOWAHA, SOWAHC, SOX13, SOX7, SPAG5, SPAG6, SPARCL1, SPATA18, SPINK1, SPOCK2, SPON2, SPRY1, SPRY2, SPRY4, SPTBN2, SSH2, ST3GAL6, ST6GAL1, ST6GALNAC3, ST6GALNAC5, ST8SIA4, STAP1, STARD10, STAT1, STC1, STMN3, STON1, SUCNR1, SULT1C4, SUSD2, SYBU, SYNPO, SYNPO2, TAC1, TAGAP, TAGLN, TAP1, TAPBP, TBX2, TBX3, TCEAL2, TCEAL7, TCF21, TCF7L1, TCIM, TEK, TES, TFAP2A, TFAP2B, TFCP2L1, TFPI2, TGFB1I1, TGFBR2, TGFBR3, THBS1, THEMIS2, THRB, THY1, TIE1, TIMP2, TIMP3, TINAG, TMED5, TMEM150C, TMEM158, TMEM163, TMEM174, TMEM178A, TMEM204, TMEM207, TMEM213, TMEM255A, TMEM267, TMEM37, TMEM38B, TMEM45B, TMEM52B, TMEM72, TMPRSS2, TMSB10, TMTC1, TNFAIP2, TNFAIP6, TNFAIP8, TNFRSF10B, TNIK, TNS1, TOP2A, TPD52, TPK1, TPM2, TPM4, TPSAB1, TPSB2, TREH, TREM2, TRIB2, TRIL, TRIM2, TRIM6, TRPC1, TRPM3, TRPM6, TSPAN2, TSPAN7, TSPAN8, TST, TTC38, TTC39A, TTC39B, TTC39C, TUBA1A, TYMP, TYMS, TYROBP, TYRP1, UAP1, UBE2QL1, UCHL1, UGT2B28, UGT3A1, UGT8, UMOD, UPB1, UPP2, USP2, USP9Y, VAV3, VCAN, VDR, VEGFA, VIL1, VSTM2A, VTCN1, WDR72, WEE1, WLS, WNK3, WNK4, WNT5A, WT1, XPNPEP2, ZFP36, ZMAT3, ZNF165, ZNF267, ZNF320, ZNF331, ZNF385B, ZNF44, ZNF503, ZNF521, ZNF652

Column: pone.0119765.s002.xls-Sheet1-Gene_Symbol_CEGMR
Genes (1405): ABAT, ABCA4, ABCG1, ABCG2, ABHD11, ABO, ABTB3, ACAA1, ACADSB, ACOT11, ACOT12, ACOT7, ACOT9, ACOX1, ACP5, ACSF2, ACSL5, ACSS2, ACTN1, ADA2, ADAM12, ADAM17, ADAM19, ADAMDEC1, ADAMTS15, ADAMTS16, ADAMTS2, ADAMTS3, ADAMTS4, ADAP2, ADGRA2, ADGRF3, ADGRL4, ADIPOR2, ADM, ADM2, ADNP2, ADORA1, ADORA3, ADPGK, AEBP1, AEN, AFAP1L1, AFMID, AGMAT, AGPAT5, AGXT2, AHCY, AHNAK2, AIF1L, AKAP6, AKIP1, AKR1B10, AKR7A3, AKR7L, ALB, ALDH1L1, ALDH2, ALDH4A1, ALDH6A1, ALDH7A1, ALDOB, ALPK3, ALYREF, AMBP, AMDHD1, AMN, AMOTL1, ANGPT2, ANK2, ANKRD13A, ANKRD2, ANKRD29, ANKRD44, ANKRD50, ANLN, ANO1, ANO2, ANO4, ANOS1, ANP32B, ANTXR1, ANXA1, ANXA9, AOAH, AP1S2, AP3S1, APBB2, APCDD1L, APEX1, APLNR, APOBEC3B, APOBEC3D, APOC1, APOE, APOL1, APOLD1, APOM, AQP11, AQP2, AQP3, AQP6, AQP7, AR, AREG, ARHGAP11A, ARHGAP15, ARHGAP17, ARHGAP18, ARHGAP21, ARHGAP25, ARHGAP31, ARHGAP6, ARHGDIB, ARHGEF10, ARHGEF6, ARID2, ARID5A, ARL15, ARL5B, ARMCX6, ARRB2, ARSB, ARSI, ASAP1, ASPDH, ASPM, ASS1, ATAD2, ATF4, ATF7IP, ATG12, ATG4B, ATOSA, ATP1A1, ATP5IF1, ATP5PD, ATP7A, ATP8A1, ATP8B1, AUTS2, AZI2, B3GNT3, B3GNT5, B4GALT6, BAIAP2L1, BAIAP2L2, BAZ1A, BBS7, BCAP29, BCAT1, BCL2, BCL2A1, BCL2L11, BCL6B, BFAR, BHMT2, BICD1, BICDL1, BIN1, BKGD, BLM, BMP2K, BMP7, BMPR2, BOD1L1, BRCA2, BRINP3, BRWD3, BST2, BTBD10, BTK, BTN3A1, BTN3A2, BUB1, BUB1B, C18orf21, C18orf54, C1QB, C1QTNF3, C2CD3, C4orf46, C5AR2, C8orf76, C9orf72, C9orf85, CA4, CA8, CABP1, CACNA1C, CACNA2D3, CACNB2, CACUL1, CALB1, CALD1, CALU, CAMK1D, CAMK2D, CAMSAP1, CARD8, CASP1, CASR, CAST, CAV1, CAV2, CBL, CBLB, CBLL1, CCDC110, CCDC15, CCDC181, CCDC34, CCDC50, CCDC80, CCDC85A, CCL2, CCNA2, CCNB2, CCND1, CCNE2, CCNT1, CCP110, CCSER1, CD164L2, CD180, CD2, CD200, CD34, CD3G, CD4, CD84, CD86, CD93, CDC37, CDC42SE1, CDCA2, CDCA7L, CDH11, CDH3, CDH5, CDHR2, CDK13, CDK17, CDK2AP1, CDKN1A, CDKN1C, CDKN3, CDON, CEL, CELF2, CELSR1, CENPF, CENPK, CENPU, CENPV, CEP152, CEP20, CEP295, CEP55, CERKL, CES1, CGN, CHAD, CHDH, CHEK1, CHKA, CHL1, CHMP5, CHN1, CHORDC1, CHSY1, CIP2A, CKS2, CLCN5, CLDN10, CLDN16, CLDN19, CLDN3, CLDND1, CLEC1A, CLEC7A, CLGN, CLIC2, CLIC5, CLMP, CLNS1A, CMTM3, CNOT2, CNOT4, CNTN1, COA3, COL1A1, COL1A2, COL3A1, COL6A3, COL8A1, COLGALT1, COPS2, CPA3, CPN2, CPNE2, CPNE6, CPOX, CPSF4L, CRABP1, CRB2, CRHBP, CRNN, CRYAA, CRYBG3, CRYL1, CRYM, CSDC2, CSF3R, CSGALNACT1, CSNK1E, CSTF2T, CTSB, CTSH, CTSS, CTSV, CUL1, CWC15, CXCL10, CXCL9, CYBA, CYP17A1, CYP24A1, CYP2B6, CYP4A11, CYP4F11, CYP4F2, CYP4F3, CYP8B1, CYRIA, CYS1, CYSLTR1, CYTIP, CYYR1, DACH1, DAO, DCHS1, DCK, DCLK2, DCLRE1B, DCPH1, DCTN4, DCXR, DDB2, DDC, DDHD1, DDX25, DDX60, DDX60L, DENND2C, DENND5A, DEPDC5, DGCR6, DGKI, DHDH, DHRS11, DHRS4, DHRS4L2, DHX36, DIAPH2, DIO1, DIPK2A, DIPK2B, DIRAS2, DLL1, DLL4, DLX5, DNAJB6, DNAJC12, DNER, DNMT1, DNMT3L, DOCK10, DOCK2, DOCK4, DOCK5, DOCK6, DOCK8, DOCK9, DOP1B, DPEP1, DPP6, DPY19L1, DPYSL3, DRGX, DSN1, DTL, DTX1, DUSP10, DUSP4, DUSP9, E2F8, EBF1, EBF2, ECE1, ECEL1, ECHDC3, ECHS1, EDA2R, EDIL3, EDNRA, EGF, EGFR, EGR2, EGR3, EHHADH, EIF1AD, EIF2AK2, EIF2AK4, EIF2S2, EIF4B, ELF2, ELF4, ELF5, ELK3, ELMO1, ELMOD1, EML1, EMP1, EMSY, EMX1, ENC1, ENPP6, ENPP7, ENTPD1, ENTPD8, EOGT, EPB41L2, EPB41L4A, EPB41L5, EPHA3, EPHX2, EPS8, ERGIC2, ERH, ERI3, ERO1A, ESAM, ESCO1, ESCO2, ESPN, ESRRB, ETNK2, ETS1, EVPL, EXOC3L2, EXOSC2, F11, F2RL1, FABP1, FABP6, FADS2, FAM111B, FAM13A, FAM13B, FAM167A, FAM171A1, FAM174A, FAM20A, FAM216A, FAM47E, FAM53B, FAM76B, FAM89A, FANCI, FAP, FAR2, FBL, FBN1, FBP1, FBXO32, FCAMR, FCGR1A, FCGR2A, FCGR3A, FCRLB, FER1L6, FERRY3, FGF1, FGF14, FGF3, FGFR1, FGFR4, FHL1, FILIP1, FKBP10, FKBP1A, FKTN, FLI1, FLRT3, FLT1, FMNL2, FMNL3, FN1, FNBP1, FNDC1, FNDC11, FNIP1, FNTB, FOXJ1, FOXM1, FOXN3, FOXP2, FPR3, FREM2, FRMD1, FTCD, FTSJ3, FUT3, FUT6, FXR1, FXYD2, FYB1, G2E3, G6PC1, GAB2, GABRA2, GALNT1, GAPT, GASK1B, GATD3, GBP5, GDA, GDPD5, GEM, GEMIN5, GGH, GGTA1, GIMAP4, GINS2, GIPC3, GIT2, GJA1, GJB1, GJC1, GLDC, GLIPR2, GLTPD2, GNG10, GNG11, GOLGA5, GP2, GPBP1, GPC5, GPD1, GPM6B, GPNMB, GPR183, GPR21, GPR4, GPR65, GPRIN3, GPSM2, GPT, GPX3, GRAP, GRK3, GRTP1, GSAP, GSTA3, GSTM3, GUCY1A2, GXYLT2, GYG2, H2AC13, H2AC20, H2AZ1, H2BC12, H3C10, H3C11, H3C6, H3C8, H4C6, HADH, HAO2, HAPLN4, HAUS1, HAUS6, HDGFL3, HECW1, HEG1, HERC1, HEY1, HIBCH, HLA-DQA2, HLA-DQB1, HLA-DQB2, HMG20A, HMGCL, HNF1B, HOGA1, HOXA7, HPD, HPS3, HRG, HS3ST6, HS6ST2, HSD17B10, HSD17B14, HSPA12A, HSPG2, HUS1, ICAM2, IDO1, IFI16, IFI44, IFI44L, IFIH1, IGF1, IGFBP2, IGSF11, IGSF6, IKBIP, IL10RA, IL17RB, IL18, IL2RA, IL2RB, IL3RA, ILDR2, ING3, INHBA, INHBB, INPP4B, INSM2, IQCB1, IQGAP1, IRAG1, IRAK4, IRF2BP1, IRS2, IRX1, IRX2, ITGA4, ITGA5, ITGA6, ITGA9, ITGAM, ITGAX, ITM2A, ITPRIPL2, JAG2, JAK2, JAM2, JAM3, JAZF1, JCAD, JOSD1, JUNB, KCNC3, KCNE4, KCNH6, KCNJ1, KCNJ10, KCNK5, KCTD13, KDM3A, KHK, KIAA0040, KIAA1143, KIAA1328, KIF11, KIF18A, KIF1C, KIF20A, KLF3, KLF7, KLHDC7A, KLHL13, KLHL14, KLK7, KLK9, KLRD1, KLRK1, KMT2C, KMT5A, KNG1, KNTC1, KRR1, L1CAM, LAD1, LAMA3, LAMA4, LAMC1, LAMTOR5, LCOR, LCP2, LEF1, LEMD3, LETM2, LGALS9, LHFPL2, LHFPL6, LHPP, LHX1, LHX5, LILRB4, LIN7C, LIX1, LLGL2, LLPH, LMBR1, LMNA, LMO1, LOX, LOXL2, LRP2BP, LRRC19, LRRC2, LRRC9, LRRFIP1, LSG1, LTBP2, LTN1, LY96, LYN, LYPLA2, LYSMD2, LYZ, MAB21L4, MAGI1, MALL, MAML3, MAN2B1, MANBA, MAP1B, MAP2, MAP3K20, MAP3K8, MAP4K5, MAP7D3, MAPK4, MAPRE2, MASTL, MATCAP1, MBNL1, MCAM, MCAT, MCTP1, MCU, ME1, MED10, MED13L, MED28, MEF2C, MEF2D, MELTF, MERTK, METTL4, MFAP3, MFAP3L, MFAP5, MFSD12, MGP, MICA, MICOS10, MILR1, MIOS, MIOX, MIPEP, MIS18BP1, MISP, MKI67, MLKL, MMD, MME, MNDA, MOGAT1, MORC4, MOSPD2, MPEG1, MPST, MPZL3, MR1, MRAP2, MRFAP1L1, MRGBP, MRGPRF, MRPL36, MRPS10, MS4A4A, MS4A7, MSR1, MSRA, MST1, MT1E, MT1G, MT1HL1, MTCP1, MTNR1A, MTURN, MUC13, MUC15, MXD1, MYADM, MYBL1, MYCT1, MYH9, MYL3, MYLK3, MYO1F, MYO5A, MYO7B, MYOM3, MYRIP, MYSM1, NAA25, NAF1, NAPSA, NAV1, NCALD, NCAPG, NCF1, NCF2, NCOA3, NCOA7, NECAB1, NECAP1, NELL1, NEMF, NEMP1, NETO2, NEXN, NFATC2, NGEF, NHEJ1, NIBAN1, NIPAL2, NMD3, NMI, NOL8, NOM1, NOS1, NOX4, NPAS2, NPAT, NPB, NPC1, NPHS1, NPHS2, NPR3, NPRL2, NRG3, NRK, NRP2, NRXN3, NSMAF, NTN4, NTRK2, NUCB2, NUP155, OAS2, OBSL1, OCIAD2, ODC1, OGFRL1, OLFM4, OLFML2B, OR51E1, OSBPL11, OSBPL6, P2RX7, P2RY14, PACRGL, PACSIN2, PACSIN3, PADI2, PAG1, PAH, PAK1IP1, PALM2AKAP2, PALM3, PALMD, PAMR1, PAPLN, PAPPA2, PAQR5, PAQR7, PARP14, PARP8, PARVB, PATL1, PAX8, PBK, PBX3, PC, PCDH12, PCDH17, PCDH18, PCDH9, PCDHB5, PCF11, PCK1, PCNP, PCOLCE2, PCSK1N, PCYT2, PDE1A, PDE1C, PDGFD, PEA15, PECAM1, PELO, PEPD, PEX11G, PGAP3, PGM2, PGPEP1, PGRMC2, PHF21A, PHKA1, PHLDA1, PHTF2, PIAS1, PICK1, PIEZO2, PIGR, PIK3C2A, PIK3R3, PILRA, PIPOX, PKLR, PLA2G7, PLA2R1, PLAC8, PLAU, PLAUR, PLCB2, PLEK2, PLEKHA6, PLG, PLK2, PLK4, PLPP1, PLPP4, PLPPR1, PLSCR1, PLVAP, PLXDC1, PLXNC1, PLXND1, PM20D1, PNKD, POLK, POLR2L, POP4, POPDC1, POSTN, POT1, PPARG, PPCS, PPP1R12A, PPP1R1A, PPP2R3C, PPWD1, PRAP1, PRC1, PRDM1, PRELID1, PREX1, PREX2, PRKAG2, PRKCH, PROC, PRODH, PRODH2, PROX1, PROZ, PRR11, PRR13, PRRX1, PRTFDC1, PSAT1, PSMD13, PTCHD4, PTGDS, PTGFR, PTGS1, PTH1R, PTP4A3, PTPN22, PTPRC, PTPRE, PTPRO, PXDN, PXMP2, QDPR, QPRT, QSOX1, RAB11FIP3, RAB29, RAB2B, RAB31, RAB38, RAB6B, RAB9A, RAD23B, RALGAPA1, RAMAC, RAPGEF1, RAPGEF4, RAPGEF5, RAPH1, RARB, RASD2, RASGRF2, RASGRP1, RASIP1, RASL11A, RASL11B, RASSF10, RASSF2, RASSF3, RASSF5, RASSF6, RBBP6, RBBP8, RBM48, RBP4, RBP5, RCOR1, REC8, REEP3, REEP6, REN, RFC4, RFLNB, RFTN2, RGCC, RGS1, RGS5, RHOJ, RIC1, RIMKLB, RIMOC1, RINT1, RIPK2, RNF125, RNF169, RNF183, RNF186, RNF217, RNF43, ROBO1, ROCK1, RPAIN, RPL6, RPLP0, RPRML, RPS14, RPS19, RPS27, RSAD1, RSL1D1, RTP4, RUNX1, RUNX1T1, RXFP3, S100A14, S100A8, S100A9, S1PR1, SALL3, SAMD9, SAMD9L, SAMHD1, SASS6, SAT2, SBK1, SCD, SCN2A, SCN7A, SCNN1B, SCNN1G, SCRN2, SCTR, SCYL3, SDC1, SDC2, SDF2L1, SEC22C, SEC24D, SELPLG, SEMA3F, SEMA4A, SENP1, SERPINA4, SERPINA5, SERPINA6, SERPINB9, SERPINH1, SET, SFRP1, SFRP2, SFXN2, SFXN5, SGPP1, SH2B3, SH3PXD2B, SHE, SHISA3, SHMT1, SIK1, SIM2, SIPA1L2, SKA3, SLC10A7, SLC12A1, SLC12A3, SLC13A2, SLC13A3, SLC15A1, SLC15A2, SLC16A6, SLC19A3, SLC1A4, SLC20A2, SLC22A11, SLC22A12, SLC22A6, SLC22A7, SLC22A8, SLC23A1, SLC24A1, SLC25A10, SLC25A33, SLC25A40, SLC28A2, SLC29A4, SLC2A2, SLC2A3, SLC2A4RG, SLC30A2, SLC34A1, SLC34A3, SLC36A2, SLC37A1, SLC37A2, SLC38A1, SLC38A4, SLC39A4, SLC39A5, SLC41A2, SLC43A3, SLC47A2, SLC51B, SLC5A12, SLC5A2, SLC60A1, SLC6A19, SLC7A9, SLC9A3, SLC9A7, SLCO2A1, SLCO3A1, SLFN11, SLFN13, SLITRK2, SMC2, SMC4, SMN1, SMPDL3A, SMTNL2, SMURF1, SMYD2, SOD1, SORBS1, SORCS1, SORD, SOSTDC1, SOX5, SP110, SP5, SPAG5, SPARC, SPARCL1, SPATA18, SPCS2, SPECC1, SPIRE1, SPMIP4, SPN, SPNS2, SPOCK2, SPRED2, SPRY1, SPRY3, SPRY4, SRFBP1, SSPN, SSX2IP, ST6GALNAC2, ST8SIA4, STAG2, STAMBPL1, STARD9, STAT4, STIL, STING1, STK17B, STK39, STOX1, STRA6, STRIP2, STS, STX11, SUCLG1, SUCNR1, SULF1, SUSD4, SWAP70, SYN2, TACSTD2, TAF12, TAF1D, TAGAP, TARP, TASOR2, TBC1D20, TBC1D2B, TBX15, TBXAS1, TC2N, TCF21, TCF4, TCIRG1, TCL1A, TCP11L2, TDO2, TECR, TENM2, TENT4A, TES, TET2, TFAP2B, TGFB2, TGFBI, TGFBR3, THAP10, THBS2, THEMIS2, TIMD4, TLE1, TLE3, TLR4, TLR6, TM6SF1, TM6SF2, TMC7, TMCC1, TMED6, TMEM131L, TMEM132E, TMEM140, TMEM144, TMEM150A, TMEM154, TMEM174, TMEM177, TMEM178A, TMEM207, TMEM209, TMEM217, TMEM243, TMEM248, TMEM255B, TMEM263, TMEM45B, TMEM52B, TMEM60, TMEM82, TMIGD1, TMOD2, TMPRSS4, TMT1B, TMTC3, TNFAIP3, TNFRSF10B, TNFSF13B, TNNT2, TOP2A, TOPBP1, TOPORS, TOX, TP53I11, TPM2, TPX2, TRA2A, TRAF5, TRAK1, TREM2, TRIM22, TRIM4, TRIM51, TRIM59, TRIM71, TRPC1, TRPM6, TSHZ2, TSKU, TSPAN33, TSPAN5, TSPAN8, TSPYL2, TST, TTC36, TTC38, TTK, TUBAL3, TUBGCP4, TXNDC16, TYRO3, TYROBP, TYRP1, U2AF1, UBE2C, UBR7, UCHL1, UGT1A1, UGT2B28, UGT3A2, UMOD, USO1, USP3, UTP20, VASH1, VCAN, VGLL1, VIL1, VIM, VSIG1, VTCN1, VWF, WBP11, WDR76, WFDC1, WIPF1, WNK4, WNT9B, WT1, WWC3, XPNPEP2, XRCC1, XRN1, YBX3, YEATS2, ZBTB11, ZBTB21, ZBTB35, ZC2HC1A, ZCCHC2, ZCCHC7, ZDHHC2, ZEB1, ZFHX3, ZFP36, ZHX1, ZMYND8, ZNF107, ZNF136, ZNF143, ZNF146, ZNF215, ZNF217, ZNF230, ZNF253, ZNF267, ZNF292, ZNF320, ZNF345, ZNF347, ZNF366, ZNF394, ZNF426, ZNF431, ZNF432, ZNF484, ZNF486, ZNF506, ZNF528, ZNF532, ZNF543, ZNF558, ZNF570, ZNF605, ZNF675, ZNF680, ZNF681, ZNF716, ZNF724, ZNF730, ZNF738, ZNF75D, ZNF791, ZNF800, ZNF805, ZNF850, ZNHIT6, ZSCAN31, ZSWIM6
